Gene lists read by software from the paper's tables and supplementary files (Rummagene). Names were converted to human gene symbols, whatever the organism studied; row order is not kept.

Genes (1073): TCF25, YTHDC1, PROM1, CRLF1, WFDC2, CMTM6, CXCL10, TNRC6B, PSMD13, COXFA4L3, PSMB6, RPS21, FKBP10, TMEM219, GRHPR, FUCA2, EXOSC4, RNASET2, SBSPON, YWHAZ, RPL21, SEC61G, MGP, CKB, LMO4, COA3, MVD, GPNMB, TPM1, ANXA3, HCFC1R1, FKBP8, TMBIM4, CCNI, RARRES1, HSPA8, CRABP1, TNFRSF11B, AGTRAP, MSRB1, MIA, SLC39A4, FKBP4, CTSB, PTK2, BPTF, CNIH4, TMEM70, ANAPC10, MED24, PLBD1, RPL31, IGF2, B4GALT1, KCNAB1, SQLE, MFGE8, FSTL1, VIM, MRPL11, TMEM256, ARF1, CCN1, NSMCE2, CALR, MPDU1, HAPLN1, PSMB2, UNC119, MCRIP1, DSG2, PTTG1IP, RPS16, SOX6, PADI2, OAF, CNPY2, MTPN, DMAC1, EIF2S3, MRPL23, TIMP1, TRA2A, CCDC57, SIGMAR1, SLC25A3, ATP5ME, KRT19, HTATIP2, DHRS7, CCT3, MDK, ACP2, DARS1, PDCD4, REX1BD, DDX21, GTF2H5, SNAI2, CHPF, LXN, B3GAT3, BCL2A1, FAM162A, SLC20A1, CD109, KRT81, HSPA1B, MTHFD2, NSD3, MT-ND3, PEX2, RPL5, ANXA2, RPL10, MOXD1, NDRG1, SELENOH, BHLHE40, S100A2, PPDPF, NKTR, FXYD5, PPP1R10, MMP7, RBP1, NDUFAB1, SELENOS, ELF3, WDR45B, BANF1, RPS14, PSME1, CTSL, IFRD1, SLC38A2, SUMO3, CALB2, RPL13, COA6, ADM, NFKBIA, MESP1, PIGS, SLC35A2, CCDC14, CLTA, ALKBH7, CDH3, HNRNPA0, NR4A2, NPDC1, CTAG2, PDE7A, PTMA, NPC2, C5orf58, NECTIN2, FUS, BIRC3, LDHA, HES1, CHD9, SOX9, CYB5R1, ISG15, PABPN1, ASPH, NNMT, FTL, TLCD1, P3H4, TFF2, TNFSF13B, ASAH1, JMJD8, SPHK1, HLA-F, SPINT2, PPP1R14C, RPL18, FAM50A, APOD, MELTF, BCLAF1, MFSD1, COL11A1, PHLDA3, MAL2, SLC16A3, RPS19, CHMP5, DAG1, ERI3, JUND, ATF4, CD163L1, RPS18, GINM1, MT-ND2, P4HB, DYNLT3, RBBP6, CALD1, PSMB1, PCBP1, TRAPPC1, PRP4K, SLC39A6, FBLN1, NDRG2, NOP53, ISLR, BAZ1B, PNN, RPL7, HEBP1, EEF2, S100A4, IFT20, SDC2, ODAM, PTGES3, CCL28, CKS1B, RAB13, MRPS14, IFI44, ITM2C, PTGFRN, MORF4L1, SPATS2L, RTF1, SCAMP3, FLOT2, CA8, CD151, NAPRT, RBP7, NAXE, HSPB8, ZNF706, SERBP1, CACYBP, CD44, PCMTD1, HNRNPAB, CA9, GOLM1, SLC44A2, GALNT14, EEF1A1, KRTCAP2, SSR4, CTSS, TMEM9, SDR16C5, IFI6, CALML5, RPL23, DLX5, CHMP1B, OSTC, LSM8, SAP30, MSN, RBMX, SETD5, CLEC11A, AGR2, UQCRB, ERAL1, PSMD3, LEMD1, PHF14, DEGS1, RBIS, POMP, CLK1, HSPB1, KRT7, SCGB2A2, ATP5MK, COX4I1, COMP, PBXIP1, HILPDA, SMIM26, BABAM1, GABRP, STAU2, MRPS35, SRSF2, SH3KBP1, CXCL16, EXT2, SCGB3A1, HNRNPA1, SDHC, SLPI, PEG10, CSNK1A1, MLF1, NRP2, PHF20L1, PGK1, NDUFB2, DSC2, NARF, MGST2, KLF6, TFPI, MTDH, SIL1, CRIP1, HLA-C, C19orf33, LAMTOR2, EIF3J, PSMA2, YIPF2, CAPS, S100A1, TM4SF1, GSTM3, ST14, TMEM123, IER5, EIF4A3, PDCD10, SNRNP70, RPS7, DDX5, NLRP7, RSRC1, MRPL24, RBM39, HDAC2, MVP, NOAZFP, DDX18, CYB561, HNRNPU, HINT1, FXYD3, TUBB4B, RPLP2, CKLF, CD9, MRPL51, PLAAT3, YWHAG, HSPA9, CLTB, CTSC, UBE2M, IL32, VCX3A, EGR1, CHCHD5, SUB1, COX7A1, SFPQ, TTYH1, PSMD11, FOS, TINAGL1, YBX1, PAGE2, C1QBP, WSB1, GDE1, MAGOHB, SPG7, CHRAC1, MGST1, GNB2, VAT1, TIMM17B, YWHAH, DYNC2I1, STMN1, KRTCAP3, PPP1R14B, NLRP2, MT-ND4L, ADAM15, ZNF292, ARPC3, NUPR1, FNTA, BLVRB, ENSA, RCN1, CTSV, TRA2B, MIDN, COL9A2, CASC3, IFI27L2, RPL13A, AKR1C2, DUSP23, EMG1, NDUFB6, SON, GNAS, COXFA4, GOLGA4, RPS3A, GADD45B, LDAF1, PSMA1, SMIM14, CYRIB, AKAP9, AGR3, PRDX1, TIMP2, TUSC3, DDR1, CD74, COPZ2, S100A11, KDELR2, RAB34, FGFR1, CLIC1, M6PR, SRP9, SLC25A37, IFI35, ABCE1, UNC93B1, ARID4B, SOCS3, ANKRD12, TALDO1, APRT, CENPX, DCXR, PSMC3, DBI, ARSD, RPL4, CXCL14, MARCKS, LCN2, PSMB3, COL6A1, DEK, ID4, CRIP2, NFIB, FDCSP, NBL1, RPS27L, GCHFR, DPM3, RPS8, NFIC, EZR, CRACR2B, PTP4A2, PRSS8, SELENON, COL9A3, EPB41L2, FBXO32, PRPS2, RPL19, UQCRFS1, ACADVL, DNAJB1, MAP1LC3B, ABHD12, NDUFB1, FKBP1A, TPM3, NR4A1, MPZL1, MT1G, HLA-B, ASS1, TAPBP, B2M, RPL24, ISCU, DNASE2, SOD2, RACK1, RPS11, C1S, CEBPB, NHP2, AKR1B1, EGFL7, RPL17, MAF1, MT2A, SRSF11, SERPINA5, AIG1, RTN3, GPAA1, METRN, FUNDC1, BNIP3, MMP24OS, S100B, CFL1, PPP1R1B, AHSA1, SPSB2, COLGALT1, EPC1, MFSD12, LEMD2, IGFBP3, SMS, HMGB2, SERP1, S100A9, CSTB, MRFAP1, LGALS1, CYBA, CST3, SLC50A1, XBP1, DDX17, IGFBP7, SNX3, BUD23, CLSTN1, RPL3, RPS28, SELENBP1, LDHB, CTTN, WASF2, LAPTM4B, JTB, ZFP36L1, PSAP, MX1, LGALS3, RPL9, P2RX4, MAN1A1, FOSB, VKORC1L1, SSR3, NDUFB5, CCL5, MAGEF1, GLMP, NCEH1, RPL23A, ITM2B, RND3, SYNGR2, CFDP1, CHI3L1, MRPL13, TMEM132A, SDCBP2, TAGLN, SOD1, JPT2, SAA2, RBPJ, HNRNPD, DUSP1, PPP1R15A, CEBPD, GADD45A, AZGP1, CAVIN3, BACE2, ANKRD11, COX6A1, YPEL3, HTATSF1, RPL26, CDC50A, COPS7A, TOB1, NEU1, SERF2, PSORS1C2, LSM1, TAP1, PDLIM1, RPL7A, KMT2E, GALNT2, CCDC88A, HSBP1L1, USP5, MSL3, NME3, MT1E, ACTR3B, GPX3, TACSTD2, TSPO, ZC3H13, ARL2, TMED3, SMARCA5, MIEN1, PIR, GCSH, MANF, CTSZ, PFDN2, PPP1R16A, MZT2A, HNRNPM, UBE2S, PUF60, NDUFC1, DMKN, CCDC167, HERPUD1, SDF4, MESD, FHL2, PRDX6, CISD3, TSC22D1, SPDEF, RPS3, RSBN1L, CHCHD7, ARL6IP1, RPL11, PHPT1, TAF1D, MORN2, TSPAN13, BCL6, LAMTOR4, NPW, UBE2L3, KIAA0930, RBM25, LSM6, PSMD8, APEX1, PSMB9, MAN1B1, PSMA4, RPL22, SRSF7, PDCD5, GOLGB1, PSMD4, KARS1, CHD7, PSMC5, CYB5R3, FRZB, LTF, CFD, RPL28, BTG1, CYB5A, TMEM147, RGS2, DDT, TENT5A, EIF4A2, MTCH2, RPS20, LAMP2, TRPS1, UBE2A, CTSH, CDKN2A, ATP6AP2, XAGE3, IER3, MYDGF, VTCN1, HMGA1, RHOB, RGS10, SLC5A3, HSD17B10, GTF3C6, KLF5, MSLN, TUBA1C, MYC, VCX, CD46, TMEM165, DCTN3, BLTP2, DSC3, WWP2, MRPL57, ANKRD30A, PSENEN, CAMTA1, RHOBTB3, RPL37, CMTM7, H1-10, LSR, HAGH, STRAP, ORMDL3, RRAS2, ACAN, KLK5, ETFB, PMP22, CTSA, GALNT3, COL11A2, NMB, NUCB2, DPM2, PRDX4, RPS15, SERPINA1, BGN, NCSTN, SCRG1, IFI27, TNFSF10, RPS27A, IRF2BP2, BRD2, GTSF1, SCOC, FBXO2, NPM1, COX7B2, RPS5, H1-2, CD164, UCHL1, DDIT4, ZFAND5, TMSB4X, RAC3, CLDN7, TPM2, CTSD, APH1A, IFI16, RIDA, MRPS34, RPS17, CD47, NUBP2, SEZ6L2, SHARPIN, TRAPPC2L, CCNL1, MAPK3, CIMAP1B, HLA-E, PLPP5, NHERF2, RPS23, STARD3, MRPL47, UBB, IFIT1, CRABP2, RPL18A, MT1X, COMMD6, GABARAP, SDF2, TNNT1, ZFTRAF1, KRT8, DCAF13, DDOST, TMED10, OGFOD3, PTTG1, PNRC1, ELOC, ANXA1, SQSTM1, DYNLT1, CAPN1, CIRBP, RSRC2, ERRFI1, CSAG1, VEGFA, NIT2, SOX4, SCNN1B, EIF5AL1, VDAC2, PXDN, VCX3B, CREG1, PLOD2, PRPF38B, SLC12A2, IL27RA, SERINC2, CITED4, ZFP36, S100A10, TCEA1, SMIM22, BST2, TPT1, CITED2, FNDC3B, CP, N4BP2L2, TAF7, LGMN, SCCPDH, IFITM3, TRAF4, TSTD1, RABGAP1L, RPS4X, ARGLU1, ERBB2, POP4, TUBA1A, NPB, VGLL4, STMP1, CTHRC1, ARHGDIB, LGALS7B, ANKRD37, MLEC, LYPLA1, ELN, H2AC25, PNISR, QPCT, RNF145, EIF3A, SULF2, EEF1D, TNFRSF21, RHEX, NENF, MYADM, IER2, CSKMT, NAA20, U2SURP, RPS10, FMR1NB, ANPEP, APP, SH3YL1, RSRP1, SLC3A2, SELENOM, TMCO1, ENTPD6, OPTN, PSMB8, H3-3B, AHI1, ICAM1, SUMO2, DUSP2, PLEC, LCP1, EMP3, MICOS13, JUN, COXFA4L2, PSMC1, GOLGA2, DNTTIP1, USP1, RPLP1, RPL8, SRRM2, SPINT1, ENO1, MGAT4B, CLEC7A, MT1F, PRPSAP1, C8orf33, RAB11A, S100A7, BOP1, ANGPTL4, UFC1, LAMTOR1, GPC3, MUCL1, RBM3, SERPINE2, SIVA1, MEF2A, ID2, P4HA1, RPL36A, LTBR, HMG20B, ZG16B, HLA-A, PLOD1, TYMP, RPS9, HSPH1, COX6B1, SSR2, NDUFS8, PRKCSH, SNCG, TOMM5, HSPA1A, TMEM179B, MDH2, S100A16, CD59, CCT2, GPX1, FKBP11, CSDE1, LUC7L3, ATF3, KDM5B, MLF2, TRIB1, TM7SF3, APOE, EMP2, AKR7A2, SDHB, LOXL4, A2M, MT-ATP6, ID1, COL6A2, PLPP2, CD24, RPS24, HEXB, SEC62, MRPS12, TMEM50A, MTA1, RPL37A, SET, SNORC, CA2, GGH, TFF1, FAM133B, INTS6, CCND1, CCDC80, BTF3, TGIF1, NDUFA12, P3H3, GJA1, CYC1, POLR2K, TERF2IP, TNFRSF12A, CHCHD10, SAP18, SPRR3, H4C3, UBE2H, UBA1, LGALS3BP, EEF1B2, ZMYND8, BRK1, RAC1, CYSTM1, VPS29, RPL10A, CCN2, CERS2, MALSU1, KRT17, CNN3, GAL, MAP4, GLIPR2, GFUS, POLDIP2, LDOC1, RPL12, ZNRD2, ZFP36L2, UBE2L6, SAA1, F11R, KRT18, JUNB, NFE2L3, AGO2, KAT6B, DAP3, EPCAM, DERL1, GABARAPL2, TPD52, ANP32B, MRPS21, TAGLN2, COX5B, ATP6V1G1, ANXA5, RPL22L1, UBC, SUPT6H, FAM234A, QSOX1, NDUFB9, TRMT112, PAXX, KLHDC7B, SLC39A13, TMED9, INSIG1, RAMP1, RSF1, PRKDC, EN1, SCPEP1, CANX, ARPC1B, MTX1, NUCKS1, NDUFB10, SLC2A1, PEA15, CAPN2, SRRM1, DNAJC1, FAM3C, ELANE, KLF4, SERTAD1, HSBP1, URI1, RUNX1, COMMD9, COL2A1, PPIG, PLAC9, PRR13, SFN, TFF3, MT-CO2, ATP5PB, MZT2B, LYPD3, GPRC5B, PSMB4, SLC25A36, CST6
Column: jci-134-164227-s198.xlsx-J55454_MULTI-gene

Genes (1008): POLR2F, MLEC, TIMM17B, RPS16, ELN, CNFN, GNAS, AMD1, RPS5, MTA1, KRT81, TUBA1B, PEPD, RPLP2, TM4SF1, CHPT1, ACP5, CCN2, SDC2, LDHB, ACTN4, TMSB10, H3-3B, ADIRF, PYGB, ODC1, SELENOM, NDUFA8, LAMP1, PFKP, COXFA4L2, PNPLA4, PKIB, POMP, RPS2, MB, PLOD3, ELOF1, ERGIC3, PERP, KCNE4, TIMP4, KTN1, OCIAD1, NDUFB10, PGLYRP2, RTRAF, COASY, MDFI, GET3, UBE2L6, LLPH, ZNF703, LMO4, OAT, WWP2, RPS28, TSPAN13, KCNJ3, NDUFA2, KRT19, CALM1, LAMP2, EEF2, KLHDC2, BAD, ARL4A, PTTG1IP, KLK5, CD9, ECHS1, FBL, RPLP1, EIF4A2, TNFRSF12A, BMPR1B, TECR, DUSP4, UBXN1, CRACR2B, NQO1, RAB5C, SYAP1, KGD4, CYB5A, TP53INP1, MYL12A, GPR160, COX6A1, CDC42EP1, SPDEF, ATP6V0E1, DNAJC12, CCDC117, PRKAR1A, CRELD2, PNRC1, MFAP2, YBX3, FAM50A, CIRSR, IFI27L2, FABP5, PSMB7, RBM3, MFGE8, PISD, COX7C, GCSH, SH3BGRL3, SYNGR2, NEDD4L, PRR15L, CA2, PABPC1, HSPA1B, RPS18, RPS7, AR, PEG3, LURAP1L, COL9A2, MIA2, CLEC11A, TIMM10, FOXA1, PHLDA3, SELENOF, CKS1B, MSMB, MSLN, COTL1, CPNE3, LY6E, CFD, CHCHD7, CENPX, ATP6V1F, SLC40A1, ANKRD11, TPM2, RPL32, RPL18A, TRIR, NDUFS8, SLC2A1, SELENOT, NUCB1, IER3, DSC2, PDZK1IP1, ANAPC11, GAMT, AMZ2, TBC1D9, AARD, MACROH2A1, ARPC3, RPS8, TMBIM6, PAPSS1, C1GALT1, FAM107B, MUC1, DUSP2, H2AC25, MAST4, DYNLRB1, NACA, MUCL1, DBI, XBP1, CD24, BGN, MT-ATP6, C19orf53, GUK1, HDLBP, ESR1, TCEAL1, METTL23, CD82, CD46, WBP2, MMP7, STMN1, CISD3, NDRG1, RSU1, EIF3D, RPS19, CTSF, AREG, RPL36A, ZG16B, CYB5R3, APP, SEZ6L2, NICOL1, GTF3C6, ZBTB10, ST6GALNAC4, SMIM29, ANP32E, BNIP3, BLVRA, MRPL27, TGFBR3L, HAPLN3, FKBP3, NR4A2, HEXIM1, POLR2K, CCDC47, EEF1B2, GTF2H5, RBM8A, ACTR3B, RPL13, NAT1, TFF1, MED19, FAM241A, P4HB, SMIM22, RPS14, S100A7, RPS17, P2RX4, HDAC2, NINJ1, NT5C3A, RPN2, RPL31, ERCC1, PDCD5, RPS12, PPP1R35, FST, RGS2, CIB1, CAMTA1, TUBG1, H2BC5, S100A14, FAM177A1, RCAN1, PXMP2, RPL17, RBP7, VGLL1, TCF25, LGALS1, PMAIP1, FBP1, EAPP, SCGB2A2, SYNCRIP, GPS1, COPS9, UBC, VKORC1, TENT5C, CKS2, RALBP1, TAGLN, SRM, ZFP36, POLR2J, NPB, MT2A, SDHAF3, GSDMD, SDF2, H2AZ1, SLC25A37, ATOX1, CEBPD, HSPB8, PSMA3, SLPI, LAMTOR1, EBAG9, UBE2V2, SERPINB5, RPS27A, CD44, PSMC5, LCN2, VMP1, ADAMTS1, RPS24, DENND1B, SELENOW, CPQ, HMGA1, COQ5, CLDN4, H2AC6, TCEAL9, SOX6, PFDN5, NEDD8, DNAJB1, CLTC, SMARCE1, CNN3, ROMO1, UQCR10, FRZB, TIMM9, FHL2, DLX5, COXFA4L3, TACSTD2, HHEX, INTS1, CP, ASAH1, RAB11FIP1, SMIM14, TCEAL3, ZFX, DPP7, REXO2, RPSA, MRPL24, RPL4, ELF5, BRK1, COPZ2, ATP5F1A, CHI3L2, BTF3, TIMP3, EMC4, ERBB2, PRR15, STARD10, PRSS23, CSRP1, YWHAE, ZC3H15, PAIP2, ST13, BST2, NDUFC2, RPS11, MRPL10, TSG101, TUBA1A, YBX1, PRMT1, NENF, G6PC3, ID1, CHMP2A, SECISBP2, CENPW, JUND, CDKN2A, TCEA1, NDRG2, NME1, NPDC1, SNF8, TPBG, GATA3, GGCT, NDUFA1, CYC1, PDLIM5, MAOB, PSMB3, NNMT, CLGN, HSPA1A, N4BP2L2, SCCPDH, FIS1, NDUFB7, CYSTM1, FUNDC2, MALL, MIA, CDKN1A, HAPLN1, ANP32B, GSTP1, HMGN2, SAP30, BANF1, BLOC1S1, PKM, PPIB, TMEM64, NSA2, COL9A3, PGAM1, IDH2, LGALS7B, FBXO2, CAPS, SCUBE2, PHPT1, RPL37, MYC, PFN2, CHI3L1, ETNK2, MT1A, SUMO2, PSMA1, MT1E, ELANE, BOP1, IGFBP7, DDOST, PIN4, SUMO3, COX8A, PON2, SLC3A2, DSG2, HAGH, COQ4, TSPO, CERS4, FKBP1A, RPL7, CETN2, PPP1R14B, CST3, IMPA2, ATOSA, SCGB3A1, S100B, HOOK2, KLK7, A2M, PCMTD1, APRT, RPS27, RAMP1, RRBP1, TCEAL4, MOXD1, AQP5, DCDC2, EMP1, TBCA, RPL34, SSR2, S100A2, DHRS3, AGR2, GLRX, ATP1B1, GPX4, ANKRD30A, SCRG1, KRT23, PSMC6, CARHSP1, TRMT112, EIF3E, FTL, DEGS2, RPL41, ATP5MC1, ALCAM, SLC38A1, HES4, SDR16C5, NDUFS7, CKB, CHCHD10, BID, H4C3, CTNNB1, ACTR10, TTC39A, KANSL1, ATP6V1E1, NME4, MALRD1, RPL12, NUPR1, SERPINE2, RNF145, RPS27L, PPDPF, PSCA, GABARAP, RPL10, LYPLA1, C11orf58, COMMD3, NTHL1, UQCR11, RPL36AL, ACSL3, NDUFC1, SCPEP1, FAM162A, TFPI2, FAM174C, RPL39, IFI6, ZNF423, RPL5, STC2, CPEB4, AK6, CD47, TSPAN5, ANKRD37, LGALS3BP, EID1, COL6A2, UQCRQ, RCN3, HDGF, S100A10, TENT5A, ELOVL2, PLAUR, CDK2AP1, NR2F2, GLUL, CYBA, MSRB2, MGST2, SLC25A39, EMP3, PHGR1, HNRNPA1, LUC7L3, POP5, PRMT2, PDCD6, SKIC8, ARRDC1, RPS6, COX6B1, MDH2, PHB1, EIF3K, ARF1, IL6ST, NFU1, CHCHD5, KRT17, NPW, B2M, FXYD5, LAPTM4A, RPL22, PSMD7, CERS6, TIMP1, BHLHE40, MGST1, LAPTM4B, YWHAQ, CWC25, CCND1, PLAC9, RPL8, PGK1, SPR, TPD52L1, RPS25, ZNRD2, AKR1C2, RPL28, SCD, H1-2, PDIA3, LMNA, KLK6, GRN, MRPL41, BAMBI, TNFSF10, AP2S1, RFK, CLDN3, TCN1, CAVIN3, SEC62, TIMM8B, CRIP1, ILF2, ERGIC1, LAGE3, S100P, FXYD3, SPON2, TRIAP1, PYCR1, RAC3, HNRNPD, MANF, GPRC5A, BSG, PRXL2A, SQLE, ELOVL5, PFDN6, ITGB1, PFN1, PHGDH, EMP2, RPL30, TACC1, SERBP1, CAVIN1, DUSP23, DNAJC19, RARRES2, C12orf75, SEC61G, POLR3K, NHERF2, UQCRH, RPS10, RPL35A, CANX, SERPINH1, KRT7, FAM3B, NFKBIA, PRR13, DDT, EIF4EBP1, DMKN, HCFC1R1, CCDC85B, CCNI, DHRS7, PAXX, UGP2, COA1, VEGFA, SNAI2, CRABP2, CPE, CRLF1, RPL3, MCTS1, ENO1, HPGD, PRKDC, C1orf122, TMSB4X, SFN, PLAAT3, TMEM219, APOD, SERF2, GID8, COL2A1, NDUFAF8, CITED4, RDX, KLK10, MOCS2, EEF1G, MRPL22, ZCRB1, DNAJC7, SOCS3, FDPS, MAGED2, SKP1, TMEM179B, TSPAN1, GADD45B, KIF12, MT-ND6, NFE2L1, ATP5F1E, IFITM1, EFHD1, ATP5MC2, AHNAK, RPS20, CD320, ISLR, ARGLU1, PLOD1, CALU, RPL37A, PPP1R1B, SNRPD1, MYDGF, COPRS, PRDX1, RND3, DSP, UGCG, PDXK, PLAAT4, BMERB1, CTSD, HSP90B1, GRINA, ACTB, RPL29, TMED3, SURF1, GPI, PPP1CB, LAMTOR4, CCDC80, YPEL3, RSRC2, PLD3, DYNC2I2, ADM, EIF5A, IGF2, SOD3, ECH1, ARF6, COPZ1, RPL10A, PET100, ANXA2, MYLIP, RABEP1, ECM1, LIMA1, MT-CO2, TFAP2C, COA3, TUBB6, DEK, MLPH, NDUFA3, MRPS30, NAXE, MRFAP1, TLE5, TXNIP, SRP14, CD74, ADI1, ANTKMT, MIEN1, FABP7, ARMCX3, CHEK2, TRAM1, HERPUD1, RPL6, LARP6, ATP1A1, HLA-B, SNX3, STMP1, NSRP1, LY6D, MED13L, SNORC, PEBP1, RBBP7, CDC42EP5, MDK, LSM4, SELENOH, FAM178B, EBPL, RPA3, RAB2A, CSDE1, LALBA, PYCARD, PEG10, EIF1, RPL26, AFF3, ASS1, YEATS4, COX7A2, ATP6AP2, OCIAD2, TMEM205, TTYH1, DAP, NDFIP1, DARS1, CALD1, CALCOCO2, CEBPB, ANXA1, SLC7A2, RPL14, TMED2, EVL, ADAM15, C19orf33, DDX5, CSTB, SRSF9, CALR, FTH1, KRT16, RNASEH2C, DHRS2, RACK1, ATP5PD, TMEM141, RPL11, AZGP1, EN1, GDPD3, IFI35, BMI1, PSME2, AKAP9, KRT8, PCSK1N, PRDX4, RPL21, CRYAB, DDRGK1, SSNA1, TMEM9B, KRT18, NMT1, GSTK1, TPT1, TSPAN6, NAP1L1, BAG1, RPL36, S100A6, HACD3, MRPL58, SPHK1, HNRNPA0, LDHA, CYB5R1, CRABP1, IL32, IRF1, LAMTOR2, PAM, SERP1, SFRP1, SUSD3, HID1, ANGPTL4, CRIP2, HINT1, RPL13A, SGCE, PSME1, ISCU, ARL6IP4, CNBP, MRPL43, SDF4, VPS29, HSPB1, MT-ND3, UAP1, DDIT4, VIM, SNRPN, DNAJC1, GAPDH, RPL15, ID4, TMEM101, RPS3A, NMB, TOB1, MSI2, CA9, RPL18, TAGLN2, ERRFI1, FSCN1, ACAN, IER5, MAPK1IP1L, MGP, PIN1, OSTC, PRDX5, SLC25A3, HILPDA, PDZK1, LGALS3, TPI1, MYL9, GPC3, UBE2S, MT1X, ZMAT2, TFF3, PSENEN, IFIT1, DYNLL1, GDF15, TMBIM4, UBL5, KNOP1, PRNP, ITM2C, KRT10, MRPS23, HSPH1, KRT5, NEMF, DSTN, FBXO32, EIF5AL1, HNRNPF, SNRNP35, BTG1, NUCB2, MRPL32, YTHDF2, HLA-C, NFATC4, DUSP1, PDIA4, SEC63, ANXA6, NHERF1, S100A9, NPEPPS, RPS9, RPS21, CCT5, HSPG2, SUB1, SDCBP, MVD, CCT2, ROPN1B, HMGN1, FRS2, IFITM2, NDUFS5, P4HA1, CD59, COXFA4, CUTA, S100A1, CALML5, THBS1, CARD19, TRPS1, COX4I1, BTG2, PLEKHF2, CMPK1, SIAH2, BCL2, IER2, PLP2, APOE, SOX9, EEF1A1, PDK2, CD81, RPS3, CCDC34, ATP5MK, CD109, MRPL15, XAGE3, EDF1, VAMP8, SELENOP, S100A4, EIF3G, TSTD1, COMP, TAX1BP1, CHD9, ATF3, CTHRC1, SGK3, PPP1R2, AGR3, COX7B, SLC39A6, COX17, DENR, PDIA6, IGFBP3, ATP6V1G1, SLC16A3, SCGB1D2, COL11A2, MRPS7, DDR1, KDELR1, ARFIP2, NOP53, COX6C, PMEPA1
Column: jci-134-164227-s198.xlsx-HCI005_MULTI-gene

Genes (1112): CLDN7, RPS14, RCN3, PYCR1, C1GALT1, MT1X, CCZ1, FNBP1L, ERICH1, ECI1, ATP1B3, CKB, LAMTOR1, ANKRD36C, CLIC3, PSME2, TFAP2A, S100A7, DSP, RPL41, RPS7, GSN, RNASET2, FAM204A, CENPW, RPL26, SLC25A5, RPS15A, ATP6V1G1, RBP7, CRIP1, LXN, ARPC5L, NCK1, ATOX1, GLYATL2, KRTCAP3, BAD, EMP3, TMEM126B, PRELID3B, IL34, HEBP2, DHRS7, ADM, MAGED2, H2BC21, RNF19A, LAPTM4A, ACTN1, HSPA1B, TFF3, HDGF, SHARPIN, COXFA4, DDX17, ATP5PO, KRT15, PSMA7, DR1, PGRMC1, CNBP, LGALS3, TIMM17A, WIPI1, CTTN, PET100, SDC4, RPLP0, NFE2L3, RNF150, PIK3R1, NTMT1, UQCRB, CHI3L2, EXOSC4, FDCSP, SRSF5, AHNAK2, NME1, CTSZ, TXNDC17, TPM4, ERRFI1, SNRPG, HSPD1, ZFP36L2, THOC2, ANKRD30A, JUNB, COX6B1, IFI27L2, HSP90B1, EEF1D, KRT23, KMT2E, NDUFS4, CAVIN3, RPS13, DHX36, SLPI, RWDD1, MT-ND4, RTL8C, MIA, SSBP1, HSF1, CCDC47, GJA1, CTSD, S100A1, DST, C1QBP, JUP, PAIP1, AFTPH, ATP1A1, GTF3A, MZT2B, RPL30, CDK2AP1, DSC2, CHMP4B, CDKN1B, GUSB, DYNC1I2, YJU2B, CDC50A, AGR3, AQP5, H3-3A, CCT6A, UFD1, SPHK1, FAM110A, CYSTM1, SLC39A4, DDAH2, MGMT, ZNF397, RPS3, TRAM1, CRYAB, BUD23, SERPINB6, CWF19L2, CDC42EP4, SNU13, AKR1C2, PRKDC, MED19, MPHOSPH8, SERF2, AKAP9, KRT5, PPP1R16A, TIPRL, RAB11A, ANKH, GNAS, PLSCR1, SYT8, TOB1, RPL12, SDC2, GPM6B, RPS25, RPS12, RBBP7, NFE2L2, GUK1, AGO2, ZRANB2, TMEM9, DYNC2I2, HDLBP, GPI, TUBA1B, CCND1, VMA22, ATP6V0E1, CALML5, IGFBP3, CCDC107, SPDEF, C18orf32, NELFA, HSP90AB1, PERP, MRPS16, RYK, WBP11, RPL21, HLA-E, PSMC5, PGAM1, ATP5MG, SLC33A2, WFDC2, SDF2L1, ROMO1, RBCK1, MYO6, RSRC1, SERPINB5, BLVRB, PRSS21, EEF1E1, RBM42, MYL12B, ELF3, DEPP1, GK5, PPIG, SNRPE, KDELR3, RIPK2, PHGDH, RPS8, MRPL12, NDUFS3, IRF1, SEC22B, ARID4B, RBM8A, EFNA5, CIMAP1B, TSPAN13, PLPP2, PPL, SORBS2, LSM3, S100A9, INTS1, PPIE, SELENOW, IGFBP7, ELOB, DSTN, CRBN, COPE, NR2F1, RPL8, RBM39, DEFB1, MYBPC1, SSR4, GADD45G, RSRP1, CXCL1, MZT2A, OAT, GSTP1, GVQW3, GFUS, SYF2, IRS2, ATP5IF1, CBFA2T2, SYNE2, PCM1, LSM4, RPL22, SOX9, LAGE3, TMEM59, RPS2, ATF6B, CIB1, MARCHF3, PLAAT4, COX5A, TNFAIP2, PRDX5, NDUFC2, ETFRF1, SFRP1, FABP7, OGFRL1, FRZB, IDH2, CCDC57, SLC4A1AP, SH3BP2, MYC, ARF1, TRIM56, RTL8A, PFDN4, TMC4, FTH1, CLTB, COL6A2, C1orf122, BIRC3, TUFM, SLC25A37, STMP1, EIF4EBP1, H1-0, MBNL1, SH3BP5, DPH3, MTUS1, MRPS33, OCIAD1, SF3B5, P4HA2, THBS1, SLC2A1, BCAM, BSDC1, GSTK1, CALM2, IER5, ZNF791, RPL39, CLTC, MRPL3, MYDGF, TAF1D, NFKBIA, ZFP36, CAPN1, RPS9, ATP6V0B, PHF3, ISCU, NIPBL, CENPX, PDRG1, ZNF24, XRRA1, CST3, GLRX, NAV2, PSENEN, CFAP20, TATDN1, AARD, ELN, UBE2A, IQGAP1, STRAP, TIMP1, TRPS1, CNIH4, NNMT, FTL, H3-3B, CSNK2A1, DSC3, SDF4, KRT17, SMCO4, NDUFB9, CTBP1, LDHB, ICE2, TMEM126A, LCN2, CD82, DDX3X, PLEKHA5, SUSD4, CHKA, VGLL4, EIF3H, MUCL1, HEXB, BBLN, RAB34, CDC42EP3, S100A11, PLEC, GTF2A2, ABHD2, PSMB8, ANXA1, TPD52, MAL2, PCSK7, S100A2, IER3, RPL23A, MYADM, APOE, FOSB, CPSF1, EFEMP1, DDX5, MT-ND1, KLHDC7B, MXD4, TFCP2L1, ATP1B1, MANF, RNF145, PSMB3, RPS26, RBM4, SNRNP48, HSPA5, ACTB, POLE4, KAT6A, SRRM2, TMEM14B, RORA, PFDN6, CHMP2B, HEBP1, MPC2, YBX3, TYMP, B2M, RHEB, RBMX, FIP1L1, MIF, RAB5IF, AGR2, CSNK1A1, CD9, NFIX, RPS5, GNG5, TMED9, NQO2, EIF6, RPL37A, PMP22, PDE4DIP, FCGRT, FMC1, COL11A2, RAB11B, PSMA1, BNIP2, NPM1, SLC6A14, ERP29, PLS3, NDUFB11, PAK2, EIF1B, ELANE, HLA-B, PLEKHF1, LURAP1L, HDDC2, RIN2, CYC1, EBP, EMC4, NR1H2, PCF11, OBP2B, TMEM258, PRDX2, EEF1G, TXNL4A, TM7SF3, BHLHE41, ACAN, GPC3, MCTS1, FBXO2, MFGE8, DUSP1, FAM162A, TTLL4, ADRM1, GAS6, CACUL1, NDUFB8, DYNLRB1, RPS24, COA1, SH3BGRL3, NENF, ETV6, CLU, HSPA1A, OFD1, RAD23A, HLA-C, SYNGR1, TTYH1, PRKCI, NAPRT, DDIT4, ST13, JPT1, SF1, LY6E, H2AZ1, LYAR, BNIP3, PYDC1, EHF, DAPK2, MMP24OS, NAA38, MT-ND2, RPL18, RAD21, TGFBR3L, PIM1, ODF2L, RPL35, TIMM8B, ADD1, SFT2D2, GRHPR, DNPH1, LMO4, TFPT, SRI, CYBA, UHMK1, C8orf33, YAF2, SLC52A3, WDR1, ALG5, BHLHE40, CHCHD7, RPL13, RPLP1, PLP2, TMSB4X, RPL24, TPD52L2, TOMM7, H4C3, TNNT1, MRPS21, FGFR1OP2, CRABP2, H2BC5, DCBLD1, ACTN4, FST, RPS29, S100A10, STAT3, PRXL2A, SENP6, GPNMB, HAGHL, CXCL14, FN1, ABRACL, RPS16, PPIB, GRINA, MAEA, CELF1, MT-ATP6, SPATS2L, LYPD3, XRN2, CC2D1A, CALM1, PNN, NPB, KDELR2, TM9SF2, CCDC174, CDC42, LAPTM4B, UQCRH, GABARAP, KRT14, GHITM, ARGLU1, NXT2, RAB9A, YIPF4, PKM, MAF1, RHOBTB3, CPQ, INPP1, S100B, ARLN, RPL19, RSF1, MRPL57, DBI, TBCA, RIOK1, SET, GPRC5A, KLK7, RPAP2, TMEM167A, FEZ2, NDUFV1, DNAJB6, CAMTA1, CFD, EN1, OXCT1, UBXN4, VPS4B, CRABP1, SYNJ2BP, LAMP1, UBA52, PKP2, RPL27, CDK6, RERG, PMAIP1, SYNCRIP, COX7C, MAFB, FZD7, PHYH, RPS28, RPL34, RPL10, RARRES1, DCTPP1, ANTKMT, P4HA1, TMEM238, DERL1, COMP, TMEM63A, PPP3CA, MRPL48, TACSTD2, CIRSR, SLC52A2, PABPC1, CCN2, TMEM208, SCRG1, WWP2, NPC2, DIPK2A, MRPL13, SAP30BP, DSG1, EEF2, MT-CO2, MRPL55, ATRAID, TPT1, RPS17, ZKSCAN1, ARL4A, VPS28, CTSC, PDIA3, NET1, ERLEC1, LTAP1, PPIA, OSTC, MT-ND3, FOLR1, SLC16A3, SNRPB2, PSME1, SYAP1, HOOK2, COMMD2, EIF3K, BANF1, CCT4, LGALS1, EXOC7, TAP1, VKORC1, RBM7, SUMF2, PDIA6, ZNF706, COX6C, GPAA1, S100A16, ATF3, FOS, PNRC1, IFI27, KIAA0232, CXADR, NUCLEOLIN, RBM3, CLDN4, GOPC, CDC37, PSMF1, DUSP2, CKLF, KLF6, RAB24, PTK2, MSI2, CXCR4, EBPL, KRT18, ATP5F1E, IL32, NDUFB1, BSG, NPDC1, PRP4K, BRK1, TRIM29, KRT8, RPS18, CREB3, LDHA, UPF2, RHOV, MRFAP1L1, CHPF, DMKN, GADD45B, MAPRE1, HMGN2, HNRNPC, COX4I1, PEG3, EMC7, MT-ND5, SSBP4, PARK7, C5orf46, CD320, PHF20L1, TFF1, EMP1, ATP5ME, TMEM141, NDUFA1, CRELD2, COXFA4L2, RPS27A, IDH3B, RBP1, PDIA4, ECHS1, PYCARD, HLA-F, ANP32B, MDFI, RALY, SDHD, SMAP1, MGST1, LALBA, SOX4, FAM89B, ITM2C, IFITM3, PPP1R15A, ARL6IP1, EFHD1, CMTM6, EIF2S2, MRFAP1, UBL5, TAGLN2, LPIN1, DYNLL1, RPL13A, SURF4, PDXK, PHLDA2, HDAC2, TRIM2, SAT1, GABRP, MTDH, EIF3E, CLTA, GOLGA7, TPM2, HMGN1, SSPN, MRPS6, ZCRB1, ASS1, HILPDA, MUC1, ZFP36L1, ASH1L, CLIC1, RPL28, PNKD, ZFTRAF1, IER2, UQCRQ, RPL7A, MTF2, APOD, RTN3, IMMP1L, ROPN1B, JUN, GCNT2, FKBP10, MT1E, SSB, CAPG, FKBP1A, NDUFA6, KRAS, HMGN3, CHMP2A, SLBP, CPE, CDC42EP5, PEG10, HINT1, LSM1, WDR70, RPS15, RPS27, RPL27A, NDRG1, OPTN, PAXX, AREG, CHPT1, CD164, RPS11, TMEM45A, MYL9, STMN1, CDKN2B, DUSP18, CANX, IL1R2, NELFE, HLA-A, CXCL2, BGN, ITGB1, COL2A1, SEPTIN9, KRT81, S100A13, SDCBP2, CST6, NOTCH2, PAIP2, SMIM26, SOD3, ATP5MK, COX14, OSGIN2, COX7A2, PTDSS1, ANAPC11, CCNL1, AHNAK, CNN3, EGFR, EEF1B2, ALYREF, SLC12A2, UBC, APLP2, CWC15, PSMD6, NSFL1C, PMEPA1, CXCL3, NCBP2, TMEM14C, NR4A1, GGH, SRP9, TAGLN, S100P, TOMM20, DHX29, RCAN1, CCDC85B, SERINC2, NDUFB2, BOP1, PLAC9, TPM1, GLS, SCD, CTHRC1, MSLN, MARCKSL1, FABP5, RPS4X, CD59, NDRG2, CREG1, PAPOLA, NOP10, PRELP, CAPS, PIGT, SQLE, TIMM13, P4HB, ANXA2, CHCHD2, MOSPD1, ADIRF, DOCK7, MTO1, SH2D3A, TUBB, RAB6A, MT2A, CRIP2, MGP, SLIRP, UBE2E1, YWHAZ, TMEM129, MFAP2, TUG1, HSP90AA1, CLDN3, PAK4, RAB11FIP1, PLOD3, PKP1, PPP1R13L, TRAPPC1, TCEA3, FLNB, IFI6, EPS8, HSPB1, CAPZA2, IGFBP5, RPS27L, LSM5, RPL36, SLC39A6, RPL7, SSR2, STOM, AURKAIP1, MDH2, VDAC2, C8orf82, PCDHB16, TIMP3, RPLP2, ANKRD49, LMNA, PPHLN1, GSTM3, CD81, BRD2, MMP7, INSIG1, HIKESHI, ATP6V1F, ATP6V0D2, SOD2, ARF5, PGK1, BTG1, ITGB8, BTF3, RPL35A, MRPL21, NPW, PUF60, SEC62, BST2, COL9A3, RPL32, GLO1, KRT19, NHP2, ATP5MC2, SH3YL1, ARRDC3, TPI1, CCDC91, LAMP2, DLX5, LMBRD1, MDH1, KRT6B, IGFBP2, PFN2, MPZL1, MDK, GID8, CHI3L1, COL9A2, BACE2, HSPE1, PPP1R1B, NDUFAF3, PHLDA1, ATG10, TCF7L2, RPL10A, RBFOX2, TXN, TNNI2, RPL11, BIRC2, SNAI2, MEIS2, RBMS1, KIN, UPF3B, IMPA2, MTSS1, C19orf53, RPL22L1, S100A4, RPL18A, PDK3, ASPH, CAP1, ATL2, SNORC, UBE2S, ACTR3B, ITGB4, TUBA4A, GAL, LRRFIP2, OCIAD2, SLC75A1, AZGP1, SPIRE1, TMED3, H2AC6, MED21, PON3, SQSTM1, XBP1, TMED10, RPL17, PHB1, DNAJB1, HP1BP3, CCDC80, MTHFD2, SCGB3A1, TMSB10, RPS21, RABAC1, NFIB, PKIB, NMT1, COMMD6, VAPA, ID2, RPL31, SEC61G, EDN2, CCDC34, PSMG4, THEM6, HAPLN1, PRH1, RPS20, TMEM14A, HSPA8, TLE4, PLOD1, PRRC2C, NAA20, CT83, TINCR, RPL3, CITED4, NSD3, NICOL1, MAML2, FDFT1, GARRE1, TMEM123, SEC11A, ELOF1, EIF5, PLAAT3, HNRNPL, PTMA, KTN1, VIM, COTL1, SRP14, NME4, CHRAC1, PCDHB9, BSPRY, SNRNP25, PTTG1, RAC3, MAP3K1, PLPP5, CALU, TMEM70, RPS6, NHERF1, TNFSF10
Column: jci-134-164227-s198.xlsx-H4272_MULTI-gene

Paper: PMC11364385 (part 3 of 11)
